Gene lists read by software from the paper's tables and supplementary files (Rummagene). Names were converted to human gene symbols, whatever the organism studied; row order is not kept.

Genes (11): CRYAA HSPB9 CRYAB ODF1 HSPB3 HSPB2 HSPB6 IFT25 HSPB1 HSPB8 HSPB7
Column: fgene-10-00588.nxml--Gene_name; fgene-10-00588.nxml--Protein_name
Caption: of human HSPs has designated the name HSPB for sHSP members as shown in **Table 2**  Members of HSPB (small heat shock proteins) family (Kampinga et al., 2009)HSPB1HSPB2HSPB3HSPB4HSPB5HSPB6HSPB7HSPB8HSPB9HSPB10HSPB11

Paper: PMC6593249
